Source: Rummagene, which extracts columns of genes from supplementary tables. Genes are given as human symbols even where the study used another organism, and not in the table's order.

Genes (22): ZDHHC1, ZDHHC11, ZDHHC12, ZDHHC13, ZDHHC14, ZDHHC16, ZDHHC17, ZDHHC18, ZDHHC19, ZDHHC2, ZDHHC20, ZDHHC21, ZDHHC22, ZDHHC23, ZDHHC24, ZDHHC3, ZDHHC4, ZDHHC5, ZDHHC6, ZDHHC7, ZDHHC8, ZDHHC9
Column: CAS-9999-0-s001.pdf-1-Unnamed_0; CAS-117-3007-s001.pdf-1-Unnamed_0

Genes (25): CCND1, CCNE1, CDH2, PTEN, SNAI1, VIM, ZDHHC1, ZDHHC11, ZDHHC12, ZDHHC13, ZDHHC14, ZDHHC15, ZDHHC16, ZDHHC17, ZDHHC18, ZDHHC19, ZDHHC2, ZDHHC20, ZDHHC3, ZDHHC4, ZDHHC5, ZDHHC6, ZDHHC7, ZDHHC8, ZDHHC9
Column: CAS-9999-0-s001.pdf-4-Unnamed_0; CAS-117-3007-s001.pdf-4-Unnamed_0

Paper: PMC13424263
